Gene lists read by software from the paper's tables and supplementary files (Rummagene). Names were converted to human gene symbols, whatever the organism studied; row order is not kept.

Genes (32): APH1A, ARRB1, CCND1, CUL1, DLL1, DTX1, DTX2, DTX4, FBXW11, FZD1, FZD5, FZD7, HES1, HEYL, JAG1, KAT2A, LFNG, MAML2, NOTCH1, NOTCH2, NOTCH3, PPARD, PRKCA, PSEN2, PSENEN, RBX1, SAP30, SKP1, ST3GAL6, TCF7L2, WNT2, WNT5A
Column: 12876_2025_4292_MOESM1_ESM.xlsx-HALLMARK_NOTCH_SIGNALING-Gene_Symbol

Paper: PMC12506287
